Paper: PMC3658885
Gene lists read by software from the paper's tables and supplementary files (Rummagene). Names were converted to human gene symbols, whatever the organism studied; row order is not kept.

Column: 1476-4598-12-36-S3.xls-Supplementary_Table_S1-Unnamed_1
Caption: 1, Additional file 2. The BCR/ABL1 fusion analysis revealed the occurrence of b2a2 or b**3**  Additional file 3: Table S2Differentially expressed genes between CML cases with variant and classic t(9;22). Genes are rank-ordered according to fold change value  Click here for file
Genes (45): STK17B, CTNS, RUNX1, OPLAH, TMEM256, HILPDA, PTK2B, SPATA2L, TRIB1, SNRPG, SLFN5, ITPRIP, ZNF572, PRR7, SYAP1, RBM43, IGLL1, FHIP2A, SLC25A51, EBLN2, TMEM68, ZNF248, TMEM88, IDS, TMEM60, BCDIN3D, BHLHE40, C5orf63, ZFAND5, RNF180, SGSM2, WIPF1, IRS2, BMP8B, FBRS, C5AR1, HELZ2, PDE4B, C20orf141, ELAPOR1, IFRD1, ZFP36, CCDC9B, PLK3, SF1
